Paper: PMC7722773
Source: Rummagene, which extracts columns of genes from supplementary tables. Genes are given as human symbols even where the study used another organism, and not in the table's order.

Column: medscimonit-26-e927392.nxml--Type
Caption: (Figure 2A–2D). The top 10 downregulated and upregulated DE immune genes are presented in **Table 3**  The top 10 upregulated and downregulated differentially expressed immune genesUp-regulatedGREM2CHGAESRRBPGCCXCL17RORCLIFRNR3C2CCL14Down-regulatedADRM1CACYBPBIRC5ISG15PLAUIL11ESM1MMP12ULBP2
Genes (18): MMP12 CACYBP GREM2 LIFR RORC PLAU IL11 CXCL17 PGC CHGA ESRRB ADRM1 CCL14 ULBP2 BIRC5 NR3C2 ISG15 ESM1
